Paper: PMC10655275
Source: Rummagene, which extracts columns of genes from supplementary tables. Genes are given as human symbols even where the study used another organism, and not in the table's order.

Column: 12885_2023_11580_MOESM5_ESM.xlsx-uniCox-Additional_file_5_Table_S4_Univariate_COX_regression_analysis_of_347_genes_associated_with_genomic_instability
Caption: COX regression analysis on patients in the TCGA-LUAD training set (Additional file 5: Table **S4**)  Supplementary Material 5
Genes (347): AADAC ABCA3 ABCA8 ACADL ACE2 ACKR1 ACKR4 ACTN2 ADAMDEC1 ADAMTS8 ADGB ADGRG4 ADH1B ADRA1A ADRB2 AFF2 AFF3 AGBL1 AGER AIM2 AKAP14 ANGPTL7 ANKFN1 ANLN ARC ARHGEF4 ARL14 ASPA ASPM ATP10B ATP6V1C2 AURKA AZGP1 BCHE BMAL2 BMX BPIFA1 BTNL9 BUB1 BUB1B C11orf86 C11orf97 C1orf87 C6 C7 C8B CA10 CA2 CA3 CA4 CABCOCO1 CABYR CACNA2D2 CACNB4 CAPN8 CASKIN1 CASQ2 CAV3 CCDC169 CCNA2 CCNB1 CCNB2 CCNE1 CD1A CD207 CD300LG CD36 CDC20 CDC25C CDC45 CDC6 CDCA2 CDCA3 CDCA5 CDCA8 CDHR3 CDK1 CDKN2A CDKN3 CDT1 CENPA CENPE CENPF CEP55 CFAP161 CHRM1 CKAP2L CLDN18 CLDN2 CLTRN CNGA3 CNTN6 COLGALT2 CORO2B COXFA4L3 CPA3 CPB2 CR2 CRYM CST1 CST4 CXCL14 CYP3A5 CYP4B1 CYP4F3 DEPDC1 DEPDC1B DES DLGAP5 DLX5 DNAH9 DNAI2 DSP DTHD1 DUOXA1 DYDC1 DYNLRB2 E2F7 E2F8 ECT2 EDN3 EFHB EMCN EPYC ERCC6L ERICH3 ERVFRD-1 ESPL1 EXO1 FABP4 FAM107A FCGBP FCN3 FGF10 FGF11 FGFBP2 FGL1 FHL1 FLACC1 FMO2 FOXE1 FOXM1 FREM3 FXYD1 FZD10 GATA6 GDF10 GFRA3 GINS1 GJB1 GJB6 GKN2 GNGT1 GPA33 GPD1 GPIHBP1 GPM6A GPR19 GPX2 GREM1 GRIA1 GSTM5 GTSE1 GUCA1A GZMB HABP2 HBA2 HES6 HHIP HIF3A HIGD1B HJURP HLF HMGA1 HMGB3 HMGCS2 HORMAD1 HSD17B6 IGFBPL1 IL33 INMT INSC KCNA5 KCNK12 KCNK17 KIF11 KIF14 KIF15 KIF18B KIF2C KIF4A KIFC1 KLRG2 KREMEN2 KRT6A KRT80 LAMP3 LAMP5 LCN6 LCT LGI3 LGSN LRP4 LRRC18 LRRC31 LRRC36 LRRK2 LVRN LY6D LYPD3 MAD2L1 MAMDC2 MAST1 MCEMP1 MCM10 MCM2 MCM4 MELK MEOX1 MFAP4 MMP12 MMP7 MS4A2 MT1H MUC5B MYBL2 MYOC MYOCD NCAPG NCAPH NDC80 NEIL3 NEK2 NKX1-2 NMU NOSTRIN NR2E1 NRG3 NUF2 NUSAP1 NXF3 ODAM OGN OIP5 ORC1 ORC6 OTOGL PACRG PBK PCLAF PCP4 PEBP4 PGC PKNOX2 PLA2G1B PLAAT1 PLAC1 PLAC9 PLCXD3 PRG4 PRSS2 PRSS35 PZP RAB3B RAD51AP1 RAD54L RDM1 RECQL4 RERGL RETN RGS22 RHOV ROPN1L RPL39L RRM2 RS1 RSPH4A RSPO1 RSPO2 RSPO3 S100P SACK1A SAXO2 SBSPON SCGB1A1 SCN1A SCN4B SCN7A SERPIND1 SERTM1 SFTPC SFTPD SGCA SGCG SHC3 SHCBP1 SIGLEC6 SKA3 SLC10A4 SLC2A1 SLC46A2 SLC51B SLC6A4 SLCO1A2 SLIT3 SNTN SOSTDC1 SP8 SPAG5 SPAG8 SPC24 SPC25 SPIB SPINK13 SPMIP6 SULT1C4 SYNGR3 TCF21 TCN1 TDRD5 TEDC2 TFF1 TKTL1 TM4SF4 TMEM100 TMEM132C TOP2A TPPP3 TPX2 TRIM71 TRIP13 TTC29 TTK UBE2C UBE2T UGT2B15 UGT2B4 UHRF1 UMODL1 UPK3B VSIG1 WIF1 YBX2 ZIC2 ZNF385B ZWINT ZYG11A

Column: 12885_2023_11580_MOESM2_ESM.xlsx-Sheet1-Unnamed_1
Caption: conjunction with typical markers from the CellMarker (http://xteam.xbio.top/CellMarker/) website [29] (Additional file 2: Table **S2**)  Supplementary Material 2
Genes (21): APOE CCL18 CD2 CD3D CD3G CD79A COL1A1 COL1A2 EPCAM FLT1 H4C3 JCHAIN MARCO MRC1 NCOR2 RAMP2 S100A8 S100A9 STMN1 TFPI VWF
